Paper: PMC1976450
Source: Rummagene, which extracts columns of genes from supplementary tables. Genes are given as human symbols even where the study used another organism, and not in the table's order.

Column: nar_gkm535_nar-00390-d-2007-File002.doc-0-Unnamed_0
Caption: [Supplementary Material]
Genes (7): EXOSC10, TCIRG1, EXOSC6, EXOSC2, ATP6V0A1, EXOSC9, EXOSC8
